Paper: PMC9972295
Source: Rummagene, which extracts columns of genes from supplementary tables. Genes are given as human symbols even where the study used another organism, and not in the table's order.

Column: Table5.DOCX-0-Gene
Caption: Click here for additional data file
Genes (35): ATP2A2 TPH2 ITPR1 ADCY1 PIK3CD PLCB1 CACNA1C CALM2 PIK3R2 PIK3CA ADCY6 CACNA1D PLCE1 PLCB2 PRKCD PRKCG PIK3R1 PLCG2 PLCB4 PIK3R5 ITPR2 DBH CALM1 HTR1A ATP2A1 ITPR3 HTR2A SLC6A4 RYR1 PLCD1 PRKCA PRKCH CACNA1F RYR2 ADCY5

Column: fgene-14-975087.nxml--Symbol
Caption: mouse and human orthologs were compared to the length of the corresponding orthologous transcript (**Table 1**)  Representative examples of shrew transcript sequences. A set of representative short transcript sequences identified in the set of 16,720 shrew transcripts. The corresponding orthologous sequence from the corresponding species is listed along with the length of the sequence in that species. Gene symbols and corresponding gene names: Fbxw8 (F-Box And WD-40 Domain-Containing Protein 8); TPM1 (Tropomyosin 1); (WIPF1) WAS/WASL-interacting protein family member 1; (NAA20) N-alpha-acetyltransferase; (TLCD2) TLC domain-containing protein 2; (OTUD6A) OTU domain-containing protein 6AFbxw8TPM1WIPF1NAA20TLCD2OTUD6A
Genes (5): TPM1 WIPF1 OTUD6A NAA20 TLCD2

Column: Table4.DOCX-0-Gene_Name
Caption: Click here for additional data file
Genes (111): PLCE1 TRPC1 SLC6A4 PIK3R6 PLCG1 CALM2 PLCH2 HTR3B PRKCG PLCB4 HTR1B GAREM2 CAMKK1 PIK3R4 ADCY9 PLCXD2 ADCY5 ADCY3 PIK3CG ADCY2 CAMK1 HTR6 PDPK1 HTR7 PRKCB PRKCA CAMKK2 PIK3IP1 GAREM1 ADCY4 PRKCH PRKCQ RYR3 SARAF CALM1 CAMK2D PLCD4 CAMKV PLCD1 PIK3R1 CAMKMT PIK3C3 HTR4 CAMK2B ADCY6 WIPI1 HTR1F HTR2A ORAI3 PIK3R2 PIK3CB PLCD3 TPH2 HTR2C PLCH1 PLCB2 PIK3C2B TACR1 PIK3C2G DBH CAMK4 PLCB1 HTR1A CNRIP1 PIRT PLCB3 PLCL2 PLCG2 DRD2 TAC1 PIK3CD ITPR1 PIK3R5 PRKCE NYAP1 CAMK1D SPSB4 ADCY7 PIK3R3 SPSB2 CNR1 SPSB1 HTR1E RYR1 HTR2B CAMK2G TPH1 PLCL1 PIK3AP1 ORAI2 ADCY1 NYAP2 DRD1 ITPR2 PLCXD3 CAMK2N1 ADCY8 RYR2 HTR1D ITPRIP TACR2 CALM3 WIPI2 CAMK1G PIK3C2A PIK3CA CAMK2N2 ADCYAP1 PRKCI ITPR3 PRKCD

Column: Table10.xlsx-Sheet1-Least_Shrew_RNASeq
Caption: Click here for additional data file
Genes (39): ATP2A2 DRD2 STIM2 AKT1 ATP2A1 RYR3 PRKCB CACNA1C RYR2 CACNA1D HTR1A DRD3 ATP2A3 HTR3B OPRM1 MAPK3 STIM1 MAPK1 HTR4 TACR1 PLCB1 CHRM1 CACNA1S PRKCA NPY2R CNR1 CAMK2A MTOR PLCB4 RYR1 AVP TAC1 CACNA1F PIK3CA OPRK1 PLCB3 PLCB2 HRH1 OXTR
